Gene lists read by software from the paper's tables and supplementary files (Rummagene). Names were converted to human gene symbols, whatever the organism studied; row order is not kept.

Genes (649): PRDX3, MRPS27, MED17, ERH, RNF2, PAF1, RPS20, RPL35A, PRPF38A, CDC73, SNRPD1, KAT8, HTATSF1, NFIC, COIL, PHC3, GTPBP4, KRT18, HNRNPM, SLC25A3, RPL31, MBD3, RPS25, TCERG1, BBX, PNISR, ATP5F1A, XRCC5, RPL10A, RPL6, MRPS7, TRIM26, EIF4A3, SRSF5, KAT7, ZMYM2, NCBP1, MRPS12, PPP1R10, DDX17, NPM3, CUX1, POP4, RFC3, RRBP1, PRDX1, PRPF8, RPS8, SREK1, DIDO1, RPS16, SF3B4, CPSF6, SART3, NOS1AP, LYAR, MBD6, BMI1, TRA2B, ZBTB25, AFF4, HSPA8, GTF3C3, CHD7, REV3L, SNU13, ALYREF, PPHLN1, MED14, ZNF687, VIRMA, UBN2, RUVBL1, PNN, TIMM50, PRP4K, PHF5A, CDYL, PRPF31, ZMYM4, SUPT5H, INTS14, RSRC1, SF1, CBX2, HNRNPK, INTS10, RPL28, GTF3C1, HNRNPU, BCL7C, SRSF3, SRSF6, DDB1, ZNF609, LRRC59, SAP30BP, MED12, RPS9, PAXIP1, MYBBP1A, CLK3, SNRNP200, ZNF219, PRMT1, RFC2, ADNP, DDX46, RPS6, ARID1A, ZBTB10, MED27, NIPSNAP1, MRPS2, MRPS33, RRM2B, YTHDC1, SLC25A11, SNRPA1, HNRNPAB, USP7, TCOF1, HMG20A, PCGF2, RPL8, PHF10, H4C1, MED29, SNRPF, BRCA1, RPL27, POLR2D, GAR1, SS18L1, RPL35, NUCLEOLIN, PRPF3, SNRPD2, NOP58, RPL23A, HNRNPA3, JRKL, RSRC2, PRPF6, SNRPD3, THAP11, PABPN1, SNRPC, HDAC2, ZNF638, MKI67, MED28, HMBOX1, TRIP12, AKAP8, CMAS, KCTD15, C1orf35, THOC5, KHDRBS1, PRPF19, RPL18A, DAP3, SGF29, INTS3, MATR3, ZC3H18, FIP1L1, BUB3, MED22, RPL9, TFIP11, TOP2B, CLTC, LGALS1, LAS1L, RPS24, EHMT1, DDX50, ILF3, YLPM1, RRP1B, HNRNPR, POLDIP2, SNRNP40, U2AF2, NOL9, CDC5L, RPN1, MDN1, TOP2A, SMARCC1, MTDH, MRPS28, HADHA, PPIA, MDC1, GTF2I, KDM1B, MFAP1, PBRM1, TOP1, RPS3, RACGAP1, HIVEP1, SRSF7, GTF3C2, RALY, INTS7, PPIH, NONO, ZNF3, SSRP1, DHX9, DNAJA3, TRIM28, ILF2, SART1, RPS23, RAI1, POP1, BCLAF1, POLR2E, DENND2D, KPRP, GATA3, H1-4, PCMTD1, TP53BP1, RPL3, GTF3C4, POLRMT, PGBD3, RPL12, RPS28, PARP1, ARID2, CDK2AP1, SMARCB1, RECQL5, MSL1, ZNF710, RRP1, SETD1B, PHF14, MLLT6, NOLC1, SPICE1, DECR1, UBTF, MED16, PRPF4, MTA1, THOC3, RFC1, CHD8, HSPA5, ELOB, RRP12, DPF2, NOM1, CPSF7, RBBP4, LARP1, OGT, PHF12, PHF6, TRA2A, WDR77, CHD3, MRPS9, SRSF1, WIZ, EML3, ZNF629, RBBP6, ZNF512B, RPS11, MBD2, WDR18, RBM27, ELAVL1, XRN2, POLR2A, DDX42, SMARCD1, RPL36, USP39, HNRNPUL1, RPS4X, MRPS5, PCBP1, EPN1, THRAP3, HNRNPD, SETD1A, BEND3, CHTOP, LUC7L2, SRRM2, SFSWAP, SF3B5, SF3A3, DDX24, RBM15B, SF3B3, DSP, SMARCA5, RPL23, U2AF1, HNRNPF, BAZ1A, DYNLL1, MRPS18B, FOXK2, INTS12, RMP64, KIAA1671, INIP, PRR12, ASF1A, RPL19, HCFC1, MED4, RPL24, NSD1, PSPC1, POLR2H, MIDEAS, NOL6, PRC1, TAF10, HIRA, RPL32, SMARCA2, GSTZ1, ZBTB7B, RBM17, RPL5, RPS18, ATP5F1B, H1-5, KDM1A, EPS15L1, RBBP5, MRPS21, BCL11B, CFAP20, ACTL6A, RPLP2, ZNF592, PLRG1, SRRT, GPATCH8, ZNF263, NHP2, KPNA1, RP9, RUVBL2, SRSF2, RPS12, RPL30, NUDT21, DPM1, SRSF9, PDCD11, CCAR1, ZNRD2, LUC7L, SNRPE, HSPB1, KANSL3, SNRNP27, MED1, RPS7, SF3A1, CBX4, LBR, TOPORS, MRPS14, BAP1, GRHL2, MRPS34, ITSN2, THOC1, TBL1XR1, SF3B1, RIOX1, SS18, ZNF296, RSL1D1, WTAP, RPL29, MED8, RPL22, PRPF40A, CRBN, LUC7L3, CPSF1, SUPT16H, GOLM2, CD2BP2, RPL11, RBM28, SF3B6, FNBP4, PAGR1, MRPS35, AHNAK, KPNA3, DKC1, ZNF148, ZNF827, NOP2, BCL7B, DDX18, PUF60, XPC, EPN3, HP1BP3, RBM10, SF3B2, FUS, DDX41, WDR82, ZC3H4, ZHX2, INTS6, PPP2R1A, MED10, RSBN1, DEK, RPL18, SMARCE1, NPM1, CHAMP1, PRKDC, HDAC1, ZHX1, HADHB, MECOM, CSNK2A1, RPS21, U2SURP, POLR2B, LSM2, RB1, TRPS1, SFPQ, MED24, GRN, BCAS2, NUMA1, RNPS1, PAXBP1, LSM6, SIN3B, MRPS23, TFAP2A, ASXL2, ZNF644, SF3A2, H1-10, ZBTB7A, GATAD2B, SENP3, DAXX, ATRX, INTS5, PHC2, CABIN1, DNAJC8, ZNF787, TADA3, PRMT5, TMPO, MRPS25, UIMC1, RING1, RPS14, CHERP, MTREX, KPNA6, AP2S1, LSM3, KPNA2, BRD7, KDM5A, TEX10, RAE1, KMT2C, RPL7, MRPS17, CSNK2B, RPS5, RPL13, CBLL1, TFAP2C, FHL2, MTA3, FTSJ3, LMNA, RPL4, ZFR, KNOP1, LZTS2, CASZ1, RPL21, RPS2, NCOA6, DHX15, GTF3C5, MED6, UBP1, NCOA5, INTS4, SNRPA, RFC5, POLR2C, RPL15, SETX, NAT10, RBM42, RFC4, DYNLL2, SLC35F3, ZBTB2, TARDBP, AP2A1, POGZ, MED15, CCNL1, RPL17, TFAM, CIRSR, VEZF1, NKRF, CPSF2, RPS3A, RPL27A, KPNA4, C12orf43, RPS15A, IK, FBL, RPL7A, CBX3, RPL14, NAA50, ZFPM1, SYNCRIP, RPL13A, SMARCC2, ZC3H13, JPH1, RBM15, RPL34, SCAF4, HNRNPL, RPL37A, CTBP2, EFTUD2, PPIG, BRD4, MED11, CHD4, ZC3H3, SPOUT1, ARL6IP4, SRSF4, HNRNPA0, WDR5, NAP1L1, MRPS31, ZRANB2, SNW1, DDX23, RBM39, CXXC1, SNRNP70, PCMTD2, SRRM1, ZNF146, SLC25A5, RPS19, DNTTIP1, RPL38, CSNK2A2, TSPYL1, EHMT2, GATAD1, TJAP1, INTS8, MRPS22, CDK12, GATAD2A, INTS2, AP2M1, HNRNPA2B1, DDX5, TAF15, SMARCD2, NAA38, SON, HNRNPH1, RBM25, UBN1, DDX21, ENY2, THOC2, PLEC, PATZ1, KANSL2, THOC6, RPP38, SMARCA4, RERE, TRRAP, CHD6, SNRPG, UQCC2, ZNF24, SNRPB2, ELOC, HSPA9, CBX8, ZBTB43, PELP1, MORF4L1, PRPF38B, KDM6A, RBM14, EPS15, SCAF11, INTS9, MED26, SMU1, ZNF639, RACK1, RPS13, DDX54, ZNF462, BRIX1, SERBP1, DDX52, ARGLU1, ASH2L, C1QBP, XRCC6
Column: pone.0099603.s009.xlsx-proteinGroups_LFQ-Gene_names
Caption: reported (Table 1) and a full list of all identified proteins is also available (**Table S1**)  Complete list of all identified proteins after Ty1 immunoprecipitation on both TTE-MBD2 and WT cells followed by mass spectrometry analysis. Results from triplicate pull-downs were analyzed with MaxQuant and label-free quantitation (LFQ).(XLSX)  Click here for additional data file

Paper: PMC4057170
